Source: Rummagene, which extracts columns of genes from supplementary tables. Genes are given as human symbols even where the study used another organism, and not in the table's order.

Genes (7): CCNA2, CDC25A, CHEK1, CDK1, OGG1, CDC25C, CCNB1
Column: JCLA-36-e24561-s001.docx-0-Gene
Caption: with β‐Actin as an endogenous control. Primers used for qPCR are shown in Table **S1**  Table S1  Click here for additional data file

Paper: PMC9279955
